Paper: PMC7892344
Gene lists read by software from the paper's tables and supplementary files (Rummagene). Names were converted to human gene symbols, whatever the organism studied; row order is not kept.

Column: 41388_2020_1603_MOESM2_ESM.xlsx-Geneset1-CTSK
Caption: at higher levels in bone metastases compared to non-bone metastases (Fig. 1A and Table **S1**)  TABLE S1
Genes (237): ACTC1 ADAMTS5 ADARB1 ADGRA2 ADGRL4 AEBP1 AHNAK ALPL ANGPTL2 ANKH ANPEP AOC2 APLNR AQP1 ARL4C ATP6V1B2 AXL BICC1 BMP2 C1orf54 CACNB1 CALD1 CALHM2 CALU CAVIN1 CBLB CCN2 CCN5 CCPG1 CD200 CD34 CD93 CD99 CEMIP CHN1 CHST3 CLEC11A CLEC3B CLEC4A CMKLR2 COL15A1 COL18A1 COL3A1 COL5A3 COL6A1 COL6A2 COL8A1 COL8A2 COX7A1 CSF1 CSGALNACT1 CXCL12 CYP1B1 CYP26B1 DAB2 DCN DDR2 DIO2 DIXDC1 DPT DPYSL3 DSE DST ECM2 EDNRA EFEMP2 EHD2 ELK3 EMILIN1 EMP1 ENG ENPP1 ENPP2 EPB41L2 ERG FABP4 FAP FBLN1 FERMT2 FGF7 FGFR1 FHL1 FHL3 FHOD3 FLI1 FLRT2 FSTL1 GALNT1 GAS1 GAS6 GASK1B GJA4 GLIPR1 GLT8D2 GNAI2 GNG11 GSN HEG1 HEY2 HOXA10 HOXA9 HSPB2 HSPB7 HTRA1 ID3 IFFO1 IGF1 IGFBP4 IGFBP6 INHBA INS-IGF2 ITGA10 ITGA5 ITGB5 ITGBL1 JAM3 KCTD12 LAMA4 LAMB2 LAT2 LHFPL6 LMO2 LOXL1 LPAR6 LPL LRP1 LRRC17 LSP1 LTBP1 LTBP2 LUM LYL1 LYST MAP1A MAP4 MAP4K4 MCAM MDFIC MEF2C MFAP5 MITF MME MMP2 MXRA5 NEDD4 NFATC1 NID1 NLRP1 NNMT NR3C1 NRN1 NT5E NTRK2 OLFML2A OLFML3 PALLD PAPPA PCSK5 PDE4DIP PDGFA PDGFC PDGFD PDGFRA PDGFRB PDGFRL PDLIM2 PDZRN4 PGF PHLDB1 PICALM PKD2 PLCL2 PLPP1 PLVAP PLXDC1 PPEF1 PPFIBP1 PTGER2 PTGIS PTPRD PTX3 RAB31 RAPGEF2 RCBTB2 RCN3 RECK RFTN1 RGL1 RIPOR1 S100A4 SDC2 SEPTIN11 SERPINE2 SERPINF1 SFRP4 SFXN3 SHOX2 SLC29A1 SLC2A2 SLC2A3 SLIT2 SLIT3 SPOCK1 SRPX SSPN STAB1 SUGCT SYNC SYNE1 SYNE3 SYNPO TCF4 TCIRG1 TGFB1I1 TGFBR2 THBS1 THBS2 THBS3 TIMP3 TLR4 TMEM204 TNC TNFSF11 TPM1 TPM2 TPP1 TRAM2 TWIST1 UNC5B VCAM1 VCAN VEGFC VIM WNT5B ZCCHC24 ZEB1 ZFHX4

Column: 41388_2020_1603_MOESM2_ESM.xlsx-GeneSet2-MSMB
Caption: at higher levels in bone metastases compared to non-bone metastases (Fig. 1A and Table **S1**)  TABLE S1
Genes (142): ABCB6 ABCC5 ABHD4 ACKR3 ADAM8 ADIPOR1 ADORA3 ANGPTL4 ARF3 ATP7B ATP8B1 AURKA BLVRB CACNB3 CAPN9 CARS1 CCNB1 CCNB2 CCT5 CDK5RAP1 CEMIP CIAO1 CIAPIN1 COASY COG4 COL5A1 CPT1A DDX23 DDX41 DDX56 DPP3 DTL E2F1 ECM1 EFEMP2 EIF2B2 ELMO3 EMC9 EP400 EPN3 ESPL1 FA2H FHOD1 FLRT3 GCHFR GDI1 GORASP2 GSDME GSPT1 GTF3C1 HILPDA HMOX1 HOXB7 HSPB1 HYPK IFT56 IGHMBP2 ITGA5 JCAD KATNIP KLHL25 MAPK9 MFAP5 MGST2 MLPH MLX MPHOSPH9 MTX1 MYO19 NDUFS1 NFS1 NHERF1 NOP10 NOX4 NVL ORMDL2 P4HA2 PAQR4 PARP16 PCK2 PCLAF PCNA PEDS1 PELO PGAP6 PIAS3 PIP4K2C PLA2G15 PLXDC1 PMM2 POLA2 PPEF1 PRC1 RABIF RACGAP1 RECQL4 REPIN1 RETREG1 RGS3 RITA1 RMDN3 RND1 RUSC2 SH3GL1 SLC19A2 SLC2A8 SLC35E3 SLC36A1 SNAPC4 SNAPC5 SORD SPAG5 SPOCK1 SRPK3 TACO1 TBC1D19 TBC1D2 TBC1D9B TBCE TBL2 TCIRG1 TGFB1I1 TGFBI TIMELESS TK1 TMED9 TMEM106C TMEM8B TOR1B TOX3 TTI1 TUBGCP4 TUFT1 UBE2Q1 UCKL1 VANGL1 VPS33B VPS37C VPS41 WFDC1 ZNF467 ZNF609
